Gene lists read by software from the paper's tables and supplementary files (Rummagene). Names were converted to human gene symbols, whatever the organism studied; row order is not kept.

Genes (24): AGTR2, CDH7, CHRM1, CSH1, CST4, DGKK, DMRTC2, DSG4, FOXN4, GPR32, KLK2, KRTAP19-6, KRTAP2-3, LIN28A, LUZP1, MPPED1, NKD1, OTOG, PSD2, SPRR2F, STMN2, TRIM51, UGT2B15, UNC93A
Column: fonc-09-01533.nxml--Gene
Caption: and the co-expression network. The information of the 24 hub genes is shown in **Table 1**  Functional roles of the 24 hub genesKRTAP19-6CHRM1AGTR2SPRR2FGPR32UGT2B15PSD2MPPED1STMN2CST4DGKKDMRTC2KRTAP2-3CSH1DSG4LIN28ANKD1KLK2FOXN4UNC93ALUZP1OTOGCDH7TRIM51

Paper: PMC6974676
